Paper: PMC6078984
Gene lists read by software from the paper's tables and supplementary files (Rummagene). Names were converted to human gene symbols, whatever the organism studied; row order is not kept.

Column: 41523_2018_77_MOESM3_ESM.csv--SYMBOL
Caption: Supplementary Table S4
Genes (841): AAMDC, ABCA12, ABCA9, ABRA, ACACA, ACTA2, ACTR5, ADAMTS13, ADAMTSL1, ADARB1, ADCY1, ADCY9, ADD2, ADGRD2, ADRA2B, AFAP1L1, AFDN, AHNAK2, AKAP10, AKAP8, ALOX12B, ALPL, ALX3, AMFR, ANGPT4, ANK2, ANKK1, ANKRD24, ANKRD30B, ANKRD36C, ANO1, ANO8, ANP32B, APOL6, AQP10, ARFGEF3, ARHGAP29, ARHGAP31, ARHGAP44, ARHGEF1, ARHGEF2, ARMCX3, ARMCX4, ARSB, ASAP2, ASB4, ASB6, ASPM, ASTN1, ASXL1, ATG2A, ATOH8, ATP1A2, ATP8B4, ATXN2L, AXDND1, BACH2, BAMBI, BATF3, BBS10, BCAS3, BCAT1, BCKDHA, BCL11A, BCL11B, BEND3, BHLHE22, BIVM, BMP5, BNIP5, BOC, BRD10, BRIP1, BRSK2, BRWD3, BTG3, C10orf71, C11orf24, C1QTNF6, C22orf39, CACNA1B, CACNA1C, CACNA1E, CACNA1H, CACTIN, CALHM3, CAMSAP2, CAMSAP3, CAPG, CARS2, CASKIN2, CBFB, CBR3, CBX8, CCDC112, CCDC116, CCDC122, CCDC14, CCDC158, CCDC18, CCDC77, CCDC85C, CCND1, CD109, CDADC1, CDC27, CDH17, CDH19, CDHR5, CDK7, CEACAM8, CEL, CELSR1, CELSR2, CEMIP, CENPB, CENPO, CEP152, CEP164, CEP170, CEP20, CEP290, CEP295, CEP83, CERS1, CES2, CETP, CFAP300, CFAP47, CGN, CGREF1, CHD1, CHD4, CHD5, CHD6, CHD7, CHFR, CHST1, CHST13, CHSY3, CHTF18, CIC, CILP2, CLC, CLCA4, CLCN1, CLDN16, CLEC12B, CLNK, CLPP, CLRN3, CMKLR1, CMYA5, CNGA1, CNKSR2, CNTNAP3, CNTRL, COG7, COL12A1, COL16A1, COL22A1, COL23A1, COL4A3, COL6A2, COL6A6, COL9A3, COMMD5, COMP, COMT, COX17, CPA5, CPLANE1, CR1, CREB3L1, CSF1, CSF2RB, CSPG4, CTIF, CTNNA2, CTTNBP2, CUX1, CYB5R3, CYP17A1, CYP4A11, CYTIP, DAB2IP, DALRD3, DARS2, DBN1, DBP, DCPS, DDX49, DENND5A, DENND5B, DGKD, DGKE, DGKH, DHX29, DHX9, DIP2C, DLGAP2, DLL3, DMRTA2, DNAH10, DNAH5, DNAH6, DNAJB5, DNAJC25, DNMT1, DOCK2, DOCK4, DOCK7, DOP1A, DOP1B, DOT1L, DPH6, DSCAM, DTX1, DYNLT4, DYRK4, EIF3B, EIF4A1, ELANE, ENDOV, ENO3, ENTPD2, EPB41L2, EPHB4, ERBB3, ESF1, ETV3L, EXOSC9, EXPH5, EYS, F5, FABP9, FAIM2, FAM120A, FAM135B, FAM171B, FAM181B, FAM20C, FAM221B, FAM47A, FAM8A1, FAT4, FBL, FBRS, FBXO41, FBXO47, FCGBP, FCGR2A, FCHO2, FCRL6, FERMT2, FERMT3, FGF3, FKBP7, FLG, FLI1, FLII, FNDC3B, FOSL1, FOXH1, FOXI1, FOXL2, FREM3, FRMD3, FRRS1, FRY, FSD2, FSIP2, FYB1, G6PD, GABRD, GABRE, GBF1, GDAP2, GGA2, GGCX, GIT1, GK, GLRA2, GMIP, GNB3, GNE, GOLGA8A, GPATCH4, GPR119, GPR4, GPX5, GREB1, GRID2, GRID2IP, GRM4, GSDMD, GUCY2C, GZF1, H2AC12, H6PD, HACD2, HAGH, HDAC6, HDAC9, HDLBP, HECA, HECW1, HERC2, HES5, HIF1A, HIRIP3, HMGN1, HNRNPA3, HORMAD1, HOXD9, HRC, HRNR, HS3ST6, HSD11B2, HSPA14, HSPA2, HSPB6, HSPB7, HYDIN, ICOSLG, IDUA, IGSF1, IHH, IL17RD, INHBB, INPP5E, INSL3, INSM2, INTS12, INTS5, INTS7, INVS, IP6K2, IPO5, IQCH, IQGAP1, IQSEC2, IQSEC3, IRAG1, IRF2BPL, IRX4, ITCH, ITGA3, ITGA9, ITGB1, IWS1, JAG2, KANK2, KATNIP, KBTBD13, KCNA4, KCNC4, KCNG2, KCNH2, KCNK2, KCNK6, KDM2B, KDM4C, KDM5B, KDM6A, KHDC4, KHDRBS1, KIAA1671, KIF16B, KIFC1, KLC3, KLF3, KLHL42, KLHL6, KMT2B, KNG1, KRT74, KRT81, KRTAP10-9, KRTAP13-3, KRTAP9-2, L3MBTL4, LAMA3, LCE1D, LCE1F, LCE4A, LDB3, LDLR, LHX9, LLGL1, LLGL2, LMF2, LMNB2, LMOD1, LNPK, LOXL4, LPCAT1, LRP2, LRP5, LRRC15, LRRC66, LTBP1, MAGEB6, MAGEL2, MAN1A2, MAN2B1, MAP1B, MAP3K1, MAP3K10, MECOM, MED25, MEFV, MEOX2, MEPCE, MESP1, METTL25B, MGA, MGAT4B, MICAL2, MICALL2, MIF4GD, MIGA2, MKI67, MMADHC, MMP14, MNX1, MOV10, MPST, MSANTD1, MSL3, MSTN, MT1HL1, MTA1, MTCL1, MTMR4, MTR, MTX1, MUC12, MUC16, MUC17, MUC19, MUC2, MUC20, MUC4, MUCL3, MXRA5, MYH10, MYH13, MYO7A, MYOM1, NAA11, NAPSA, NBPF1, NBPF14, NCKAP5, NCOR1, NDNF, NEDD1, NEK1, NELFB, NEO1, NEURL1B, NFE2L1, NIBAN2, NKD2, NKIRAS2, NKTR, NLRP7, NOP14, NOP2, NOS1, NOS2, NOS3, NOXO1, NOXRED1, NPAS1, NPFFR1, NPIPB11, NPR2, NPTX2, NPY5R, NRDE2, NUDCD1, NUP42, NWD2, NXT1, OBP2B, OBSCN, OOEP, OR10AD1, OR10J4, OR11H1, OR14J1, OR2K2, OR51E1, OR56B4, OR5AC2, OR5AP2, OR5D18, OR6N1, OSBP, OSTC, OTOG, OTOGL, OXNAD1, P2RY2, PABPC3, PACSIN1, PAK6, PANX2, PASD1, PBXIP1, PC, PCDH17, PCDHA7, PCDHB2, PCDHGA12, PCDHGB7, PCLO, PCNT, PCNX3, PDCD7, PDE4DIP, PDIA5, PDK1, PDSS1, PDZD4, PDZRN4, PENK, PEX39, PGBD4, PGS1, PHF11, PHF21A, PHLDA1, PIAS2, PIBF1, PIK3CA, PITPNM1, PJVK, PKDREJ, PKHD1, PKP4, PLCB3, PLD4, PLD5, PLEC, PLEKHA7, PLEKHO1, PLGRKT, PLK5, PLXDC1, PLXNA1, PLXNA3, PMS2, PNMA8B, PODN, PODXL2, POLDIP3, POLR2F, POLR3A, POTEH, POU4F1, PPP1CA, PPP1R14C, PPP1R16A, PPP1R1A, PPP2R5C, PRAM1, PRDM9, PRIMA1, PRKACA, PRKACG, PRLHR, PRP4K, PRR12, PRRC2B, PRRC2C, PRRT3, PRRT4, PRRX1, PRSS1, PRSS8, PRTFDC1, PSMB11, PSMC2, PSORS1C2, PTEN, PTF1A, PTMA, PTPN11, PTPN7, PTPRD, PTPRJ, PTPRN2, PTPRT, PWWP2B, PXDN, PXDNL, R3HDM2, RAB11FIP3, RAB40C, RAD51, RAI1, RAI14, RASGEF1A, RASGRP2, RB1, RBL1, RBP5, RDX, REEP1, RESF1, RFC1, RFPL4AL1, RFX1, RFX6, RFX7, RGL2, RHOBTB2, RHPN2, RICTOR, RIMBP2, RIPOR1, RMDN1, RMDN2, ROCK1, ROPN1L, RP1L1, RPL13, RPP40, RRAS2, RTL1, RTL10, RTL5, RTN2, RTN4R, RUFY1, RXRA, RXYLT1, RYR2, SAAL1, SACK1E, SALL3, SBK2, SCN11A, SELENBP1, SEMA3C, SF1, SFTPD, SGIP1, SHANK2, SHISAL2B, SHLD2, SIPA1L3, SKIDA1, SKOR2, SLC12A1, SLC18A3, SLC1A6, SLC20A1, SLC22A11, SLC22A2, SLC25A20, SLC25A32, SLC26A3, SLC27A3, SLC27A4, SLC35E2B, SLC35H1, SLC36A2, SLC39A12, SLC5A10, SLC5A5, SLC67A1, SLC67A2, SLC8A3, SLFN13, SMAD7, SMARCA1, SMARCA2, SMARCC1, SMARCD1, SMC6, SMIM15, SMIM17, SMURF1, SNED1, SNRNP70, SNX20, SOBP, SOSTDC1, SPAG4, SPATA31F1, SPG7, SPINK5, SPOUT1, SPTBN4, SRBD1, SREK1, SRRM2, SSC5D, SSH2, SSTR2, ST18, STAB1, STAG3, STK11IP, STXBP5L, SULT1A1, SUMO3, SUN1, SUZ12, SYCP2, SYNE2, SYP, SYT7, SYTL1, SZT2, TACC1, TAF1C, TBC1D1, TBC1D2, TBC1D24, TBC1D8B, TBKBP1, TBXA2R, TCAF2, TCEAL4, TCHH, TECTA, TENM1, TENM4, TEX11, TFAP4, TFDP2, TFEB, TFG, TGM6, THEM5, THSD4, TMBIM6, TMEM121B, TMEM42, TMEM53, TMEM63B, TMEM70, TMEM94, TMIGD2, TMPPE, TNC, TNK2, TNKS, TNXB, TOMM7, TOP6BL, TOR3A, TP53, TP53INP2, TPPP, TPRG1, TRAPPC11, TRAPPC6A, TRAPPC9, TRDN, TRH, TRIM29, TRIM71, TRIO, TRMT2A, TRMU, TRPM5, TSHZ2, TSPAN1, TSPYL2, TTC13, TUBA3D, TUBB4A, TULP1, TULP4, TYMS, UBALD1, UBFD1, UBR2, UCHL5, UMOD, UNC13A, UNC93B1, URB1, USP32, VASN, VNN2, VPS13B, VPS37D, VSTM2L, WBP1L, WDFY4, WDR35, WDR72, WDR76, XYLT2, YDJC, ZBTB20, ZBTB45, ZCCHC2, ZDHHC11, ZDHHC23, ZEB1, ZFP92, ZFR, ZIC5, ZMYM5, ZNF132, ZNF208, ZNF276, ZNF28, ZNF318, ZNF410, ZNF418, ZNF469, ZNF488, ZNF503, ZNF512B, ZNF513, ZNF525, ZNF561, ZNF571, ZNF580, ZNF586, ZNF607, ZNF724, ZNF763, ZNF808, ZNF816, ZNF835, ZNF843, ZNF85, ZNF91, ZP2, ZW10, ZXDB

Column: 41523_2018_77_MOESM3_ESM.csv--Gene
Caption: Supplementary Table S4
Genes (833): AAMDC, ABCA12, ABCA9, ABRA, ACTA2, ACTR5, ADAMTS13, ADAMTSL1, ADARB1, ADCY1, ADCY9, ADD2, ADGRD2, AFAP1L1, AFDN, AHNAK2, AKAP10, AKAP8, ALOX12B, ALPL, ALX3, AMFR, ANGPT4, ANK2, ANKK1, ANKRD24, ANKRD30B, ANKRD36C, ANO1, ANO8, ANP32B, APOL6, AQP10, ARFGEF3, ARHGAP29, ARHGAP31, ARHGAP44, ARHGEF1, ARHGEF2, ARMCX3, ARMCX4, ARSB, ASAP2, ASB4, ASB6, ASPM, ASTN1, ASXL1, ATG2A, ATOH8, ATP1A2, ATP8B4, ATXN2L, AXDND1, BACH2, BAMBI, BATF3, BBS10, BCAS3, BCAT1, BCKDHA, BCL11A, BCL11B, BEND3, BHLHE22, BIVM, BMP5, BNIP5, BOC, BRD10, BRIP1, BRSK2, BRWD3, BTG3, C10orf71, C11orf24, C1QTNF6, C22orf39, CACNA1B, CACNA1C, CACNA1E, CACNA1H, CACTIN, CALHM3, CAMSAP2, CAMSAP3, CAPG, CARS2, CASKIN2, CBFB, CBR3, CBX8, CCDC112, CCDC116, CCDC122, CCDC14, CCDC158, CCDC18, CCDC77, CCDC85C, CCND1, CD109, CDADC1, CDC27, CDH17, CDH19, CDHR5, CDK7, CEACAM8, CEL, CELSR1, CELSR2, CEMIP, CENPB, CENPO, CEP152, CEP164, CEP170, CEP20, CEP290, CEP295, CEP83, CERS1, CES2, CETP, CFAP300, CGN, CGREF1, CHD1, CHD4, CHD5, CHD6, CHD7, CHFR, CHST1, CHST13, CHSY3, CHTF18, CIC, CILP2, CLC, CLCA4, CLCN1, CLDN16, CLEC12B, CLNK, CLPP, CLRN3, CMKLR1, CMYA5, CNGA1, CNKSR2, CNTNAP3, CNTRL, COG7, COL12A1, COL16A1, COL22A1, COL23A1, COL4A3, COL6A2, COL6A6, COL9A3, COMMD5, COMP, COMT, COX17, CPA5, CPLANE1, CR1, CREB3L1, CSF1, CSF2RB, CSPG4, CTIF, CTNNA2, CTTNBP2, CUX1, CYB5R3, CYP17A1, CYP4A11, CYTIP, DAB2IP, DALRD3, DARS2, DBN1, DBP, DCPS, DDX49, DENND5A, DENND5B, DGKD, DGKE, DGKH, DHX29, DHX9, DIP2C, DLGAP2, DLL3, DMRTA2, DNAH10, DNAH5, DNAH6, DNAJB5, DNAJC25, DNMT1, DOCK2, DOCK4, DOCK7, DOP1A, DOP1B, DOT1L, DPH6, DSCAM, DTX1, DYNLT4, DYRK4, EIF3B, EIF4A1, ELANE, ENDOV, ENO3, ENTPD2, EPB41L2, EPHB4, ERBB3, ESF1, ETV3L, EXOSC9, EXPH5, EYS, F5, FABP9, FAIM2, FAM120A, FAM135B, FAM171B, FAM181B, FAM20C, FAM221B, FAM47A, FAM8A1, FAT4, FBL, FBRS, FBXO41, FBXO47, FCGR2A, FCHO2, FCRL6, FERMT2, FERMT3, FGF3, FKBP7, FLG, FLI1, FLII, FNDC3B, FOSL1, FOXH1, FOXI1, FOXL2, FREM3, FRMD3, FRRS1, FRY, FSD2, FSIP2, FYB1, G6PD, GABRD, GABRE, GBF1, GDAP2, GGA2, GGCX, GIT1, GK, GLRA2, GMIP, GNB3, GNE, GOLGA8A, GPATCH4, GPR119, GPR4, GPX5, GREB1, GRID2, GRID2IP, GRM4, GSDMD, GUCY2C, GZF1, H6PD, HACD2, HAGH, HDAC6, HDAC9, HDLBP, HECA, HECW1, HERC2, HES5, HIF1A, HIRIP3, HMGN1, HNRNPA3, HORMAD1, HOXD9, HRC, HRNR, HS3ST6, HSD11B2, HSPA14, HSPA2, HSPB6, HSPB7, HYDIN, ICOSLG, IDUA, IGSF1, IHH, IL17RD, INHBB, INPP5E, INSL3, INSM2, INTS12, INTS5, INTS7, INVS, IP6K2, IPO5, IQCH, IQGAP1, IQSEC2, IQSEC3, IRAG1, IRF2BPL, IRX4, ITCH, ITGA3, ITGA9, ITGB1, IWS1, JAG2, KANK2, KAT14, KATNIP, KBTBD13, KCNA4, KCNC4, KCNG2, KCNH2, KCNK2, KCNK6, KDM2B, KDM4C, KDM5B, KDM6A, KHDC4, KHDRBS1, KIAA1671, KIF16B, KIFC1, KLC3, KLF3, KLHL42, KLHL6, KMT2B, KNG1, KRT74, KRT81, KRTAP10-9, KRTAP13-3, KRTAP9-2, L3MBTL4, LAMA3, LCE1D, LCE1F, LCE4A, LDB3, LDLR, LHX9, LLGL1, LLGL2, LMF2, LMNB2, LMOD1, LNPK, LOC400499, LOXL4, LPCAT1, LRP2, LRP5, LRRC15, LRRC66, LTBP1, MAGEB6, MAGEL2, MAN1A2, MAN2B1, MAP1B, MAP3K1, MAP3K10, MECOM, MED25, MEFV, MEOX2, MEPCE, MESP1, METTL25B, MGA, MGAT4B, MICALL2, MIF4GD, MIGA2, MKI67, MMADHC, MMP14, MNX1, MOV10, MPST, MSANTD1, MSL3, MSTN, MT1HL1, MTA1, MTCL1, MTMR4, MTR, MTX1, MUC12, MUC16, MUC17, MUC19, MUC2, MUC20, MUC4, MUCL3, MXRA5, MYH10, MYH13, MYO7A, MYOM1, NAA11, NAPSA, NBPF1, NCKAP5, NCOR1, NDNF, NEDD1, NEK1, NELFB, NEO1, NEURL1B, NFE2L1, NIBAN2, NKD2, NKIRAS2, NKTR, NLRP7, NOP14, NOP2, NOS1, NOS2, NOS3, NOXO1, NOXRED1, NPAS1, NPFFR1, NPIPB11, NPR2, NPTX2, NPY5R, NRDE2, NUDCD1, NUP42, NWD2, NXT1, OBP2B, OBSCN, OOEP, OR10AD1, OR10J4, OR11H1, OR14J1, OR2K2, OR51E1, OR56B4, OR5AC2, OR5AP2, OR5D18, OR6N1, OSBP, OSTC, OTOG, OTOGL, OXNAD1, P2RY2, PABPC3, PACSIN1, PANX2, PASD1, PBXIP1, PC, PCDH17, PCDHA7, PCDHB2, PCDHGA12, PCDHGB7, PCLO, PCNT, PCNX3, PDCD7, PDE4DIP, PDIA5, PDK1, PDSS1, PDZD4, PDZRN4, PENK, PEX39, PGBD4, PGS1, PHF11, PHF21A, PHLDA1, PIAS2, PIBF1, PIK3CA, PITPNM1, PJVK, PKDREJ, PKHD1, PKP4, PLCB3, PLD4, PLD5, PLEC, PLEKHA7, PLEKHO1, PLGRKT, PLK5, PLXDC1, PLXNA1, PLXNA3, PMS2, PNMA8B, PODN, PODXL2, POLDIP3, POLR2F, POLR3A, POTEH, POU4F1, PPP1CA, PPP1R14C, PPP1R16A, PPP1R1A, PPP2R5C, PRAM1, PRDM9, PRIMA1, PRKACA, PRKACG, PRLHR, PRP4K, PRR12, PRRC2C, PRRT3, PRRT4, PRRX1, PRSS1, PRSS8, PRTFDC1, PSMB11, PSMC2, PSORS1C2, PTEN, PTF1A, PTMA, PTPN11, PTPN7, PTPRD, PTPRJ, PTPRN2, PTPRT, PWWP2B, PXDN, PXDNL, R3HDM2, RAB11FIP3, RAB40C, RAD51, RAI1, RAI14, RASGEF1A, RASGRP2, RB1, RBL1, RBP5, RDX, REEP1, RESF1, RFC1, RFPL4AL1, RFX1, RFX6, RFX7, RGL2, RHOBTB2, RHPN2, RICTOR, RIMBP2, RIPOR1, RMDN1, RMDN2, ROCK1, ROPN1L, RP1L1, RPL13, RPP40, RRAS2, RTL1, RTL10, RTL5, RTN2, RTN4R, RUFY1, RXRA, RXYLT1, RYR2, SAAL1, SACK1E, SALL3, SBK2, SCN11A, SELENBP1, SEMA3C, SF1, SFTPD, SGIP1, SHANK2, SHISAL2B, SHLD2, SIPA1L3, SKIDA1, SKOR2, SLC12A1, SLC18A3, SLC1A6, SLC20A1, SLC22A11, SLC22A2, SLC25A20, SLC25A32, SLC26A3, SLC27A3, SLC27A4, SLC35E2B, SLC35H1, SLC36A2, SLC39A12, SLC5A10, SLC5A5, SLC67A1, SLC67A2, SLC8A3, SLFN13, SMAD7, SMARCA1, SMARCA2, SMARCC1, SMARCD1, SMC6, SMIM15, SMIM17, SMURF1, SNED1, SNRNP70, SNX20, SOBP, SOSTDC1, SPAG4, SPATA31F1, SPG7, SPINK5, SPOUT1, SPTBN4, SRBD1, SREK1, SRRM2, SSC5D, SSH2, SSTR2, ST18, STAB1, STAG3, STK11IP, STXBP5L, SULT1A1, SUMO3, SUN1, SUZ12, SYCP2, SYNE2, SYP, SYT7, SYTL1, SZT2, TACC1, TAF1C, TBC1D1, TBC1D2, TBC1D24, TBC1D8B, TBKBP1, TBXA2R, TCAF2, TCEAL4, TCHH, TECTA, TENM1, TENM4, TEX11, TFAP4, TFDP2, TFEB, TFG, TGM6, THEM5, THSD4, TMBIM6, TMEM121B, TMEM42, TMEM53, TMEM63B, TMEM70, TMEM94, TMIGD2, TMPPE, TNC, TNK2, TNKS, TNXB, TOMM7, TOP6BL, TOR3A, TP53, TP53INP2, TPPP, TPRG1, TRAPPC11, TRAPPC6A, TRAPPC9, TRDN, TRH, TRIM29, TRIM71, TRIO, TRMT2A, TRMU, TRPM5, TSHZ2, TSPAN1, TSPYL2, TTC13, TUBA3D, TUBB4A, TULP1, TULP4, TYMS, UBALD1, UBFD1, UBR2, UCHL5, UMOD, UNC13A, UNC93B1, URB1, USP32, VASN, VNN2, VPS13B, VPS37D, VSTM2L, WBP1L, WDFY4, WDR35, WDR72, WDR76, XYLT2, YDJC, ZBTB20, ZBTB45, ZCCHC2, ZDHHC11, ZDHHC23, ZEB1, ZFP92, ZFR, ZIC5, ZMYM5, ZNF132, ZNF208, ZNF276, ZNF28, ZNF318, ZNF410, ZNF418, ZNF469, ZNF503, ZNF512B, ZNF513, ZNF525, ZNF561, ZNF571, ZNF580, ZNF586, ZNF607, ZNF724, ZNF763, ZNF808, ZNF816, ZNF835, ZNF843, ZNF85, ZNF91, ZP2, ZW10, ZXDB
